Source: Rummagene, which extracts columns of genes from supplementary tables. Genes are given as human symbols even where the study used another organism, and not in the table's order.

Genes (150): ZNF736, TXNIP, ZNF528, FOXD1, RPS28, AREG, GBP4, EIF1AX, ANOS1, PEX5L, CNTNAP3, CHST15, AKR1C3, LRRIQ3, RGS1, F13A1, XIRP1, CD7, ZNF835, AKR1C2, APCDD1L, LRRC61, TEK, ALPK2, MID1IP1, NCAM2, SHC3, ADGRF5, IL33, ZNF726, KCNN4, PRSS3, ZNF454, ZNF208, KRT8, STMN3, SLC39A4, CNTN6, HOXB3, CCDC68, NNMT, WNT5A, PCDHGA7, CCL26, PCDHB5, MMP1, SAA1, PKIB, ZNF229, SRPX, CCL28, LHX1, MAOA, HCAR1, SAA2, CFH, KY, SLC30A8, KCNE4, SLPI, TMEM132B, LIPG, DCLK1, PTHLH, SQOR, CT83, MGP, GASK1B, GBP3, NHS, SRPK3, CYSLTR1, IFTAP, PCDHGA3, BDNF, ALG10B, EN2, CNN1, FOXF1, F2RL1, ZNF560, HAS1, RELN, DMD, IL13RA2, LYPD1, MOBP, GJB7, CPXM2, GSTM5, CES1, GPR87, SLITRK2, HOXB2, P2RY14, ZNF728, ZIC1, ANXA8L1, POSTN, SUN3, ZNF558, CPNE7, GDF6, ZNF257, DMGDH, CPXM1, MEIS2, ZNF667, SSTR1, ELN, FOXQ1, CARD18, TBX3, PCDHA3, TRIM4, ASB2, CBLN2, KIF26B, SERTM2, PCDHA5, IL24, CNTN4, ZNF578, KCND2, SCIN, FPR1, EFEMP1, GPRASP3, PRPS2, HOXA2, COX7A1, ZNF506, MT2A, KIT, MAGEH1, TMOD2, TRIM55, DUSP26, PAPPA, HOXA1, MEIS1, PI15, HCLS1, PLCB4, RPS6KA3, TMEM47, SLC14A1, FPR2, ERAP2, CYP1B1
Column: mmc3.xlsx-RNA_Seq_1_Significant-gene

Paper: PMC11103364
